Paper: PMC8284857
Source: Rummagene, which extracts columns of genes from supplementary tables. Genes are given as human symbols even where the study used another organism, and not in the table's order.

Column: fendo-12-695426.nxml--Gene
Caption: As shown in **Table 2**  Potential pathological variants detected in the present studyDUOX2TGTPODUOXA 2KDM6APOU1F 1FOXE1TSHR
Genes (6): DUOX2 KDM6A FOXE1 TSHR TPO TG
